Paper: PMC8406655
Gene lists read by software from the paper's tables and supplementary files (Rummagene). Names were converted to human gene symbols, whatever the organism studied; row order is not kept.

Column: JCB_202102146.nxml--Protein
Caption: and egg that are essential for sperm–egg membrane interaction and fusion are listed in **Table 1**  Cellular protein factors involved in sperm–egg attachment or fusionCD9IZUMO1JUNOSPACA6TMEM95SOF1FIMPDCST1/DCST2
Genes (7): CD9, FIMP1, IZUMO1, IZUMO1R, SOFU1, SPACA6, TMEM95
